Paper: PMC11185762 (part 3 of 3)
Source: Rummagene, which extracts columns of genes from supplementary tables. Genes are given as human symbols even where the study used another organism, and not in the table's order.

Column: media-5.xlsx-WTC_WT_AT8_CRISPRa-gene
Genes (2311): AADACL2, AADAT, AAK1, AANAT, AARS1, AARS2, AASS, ABAT, ABCC2, ABCC8, ABCC9, ABCE1, ABCG1, ABL1, ABL2, ABO, ACACA, ACACB, ACAD8, ACADS, ACADSB, ACAN, ACAT1, ACAT2, ACCS, ACE, ACE2, ACHE, ACOT13, ACOX1, ACP1, ACP2, ACP3, ACP4, ACP5, ACP6, ACSL1, ACSL3, ACSL4, ACSS2, ACTA1, ACTR2, ACVR1, ACVR1B, ACVR1C, ACVR2A, ACVR2B, ACVRL1, ACY1, ACY3, ACYP2, ADAM33, ADAMTS5, ADCK1, ADCK2, ADCK5, ADH1B, ADH1C, ADH4, ADH5, ADK, ADORA1, ADORA2A, ADORA2B, ADORA3, ADRA1A, ADRA1B, ADRA1D, ADRA2A, ADRA2B, ADRA2C, ADRB1, ADRB2, ADRB3, ADSS1, AFG3L2, AGTR1, AGTR2, AGXT, AGXT2, AHCY, AK1, AK2, AK3, AK4, AK5, AK7, AK8, AKAP1, AKAP10, AKAP11, AKAP12, AKAP13, AKAP14, AKAP3, AKAP4, AKAP5, AKAP6, AKAP7, AKAP8, AKAP8L, AKAP9, AKR1A1, AKR1B1, AKR1B10, AKT1, AKT2, AKT3, ALAS1, ALAS2, ALDH18A1, ALDH1A2, ALDH1B1, ALDH1L1, ALDH3A1, ALDH3A2, ALDH3B1, ALDH4A1, ALDH5A1, ALDH9A1, ALK, ALLC, ALOX5, ALPG, ALPI, ALPK1, ALPK2, ALPK3, ALPL, AMHR2, AMN, AMT, AMY1A, AMY2A, AMY2B, ANKK1, ANXA2, ANXA3, ANXA5, APCS, APOE, APOH, APRT, ARAF, ARF1, ARF4, ARF6, ARHGAP26, ARL1, ARL3, ARL5B, ARPC1B, ARPC2, ARPC3, ARPC4, ARPC5, ARSA, ART1, ASGR2, ASPA, ASRGL1, ASS1, ATM, ATOX1, ATP1A1, ATP2A1, ATP2C1, ATP4A, ATP5F1A, ATP5F1B, ATP5F1C, ATP6V1A, ATP6V1B2, ATP6V1C1, ATP8A1, ATR, AURKA, AURKAIP1, AURKB, AURKC, AVPR1A, AVPR1B, AVPR2, AXL, AZGP1, B2M, B4GALT1, B4GALT2, B4GALT3, B4GALT4, BACE1, BAG1, BAIAP2L1, BBOX1, BCAT2, BCKDK, BCR, BDH1, BDKRB2, BEGAIN, BGLAP, BHMT, BHMT2, BLK, BLVRA, BLVRB, BMP2K, BMPR1A, BMPR1B, BMPR2, BMX, BPHL, BPI, BRAF, BRD2, BRD3, BRD4, BRDT, BRSK1, BRSK2, BST1, BTK, BUB1, BUB1B, C17orf75, C1QA, C1QB, C1QC, C1R, C1S, C3, C4A, C4B, C5, C8G, CA1, CA10, CA11, CA12, CA13, CA14, CA2, CA3, CA4, CA5A, CA5B, CA6, CA7, CA8, CA9, CACNA1A, CACNA1B, CACNA1C, CACNA1D, CACNA1I, CACNA1S, CACNA2D1, CACNA2D2, CACNB1, CACNB2, CACNB3, CACNB4, CACNG1, CALM1, CALM2, CALM3, CALR, CALY, CAMK1, CAMK1D, CAMK1G, CAMK2A, CAMK2B, CAMK2D, CAMK2G, CAMK2N1, CAMK4, CAMKK1, CAMKK2, CAMKV, CAMLG, CAMP, CANT1, CANX, CAPN1, CAPNS1, CARTPT, CASK, CASP7, CASR, CAST, CAT, CAVIN3, CAVIN4, CBR1, CBS, CCKAR, CCL8, CCR5, CCT3, CD1A, CD1D, CD209, CD247, CD33, CD3D, CD3E, CD3G, CD4, CD46, CD52, CD55, CD80, CD86, CDA, CDC14A, CDC14B, CDC25A, CDC25B, CDC25C, CDC42BPA, CDC42BPB, CDC42BPG, CDC42SE2, CDC7, CDH5, CDK1, CDK10, CDK11A, CDK11B, CDK12, CDK13, CDK14, CDK15, CDK16, CDK17, CDK18, CDK19, CDK2, CDK20, CDK3, CDK4, CDK5, CDK5R1, CDK5R2, CDK6, CDK7, CDK8, CDK9, CDKL1, CDKL2, CDKL3, CDKL4, CDKL5, CDKN1A, CDKN1B, CDKN1C, CDKN2A, CDKN2B, CDKN2C, CDKN2D, CDKN3, CDO1, CEACAM1, CEACAM5, CEL, CELA1, CELA2A, CERK, CERKL, CES1, CFB, CFD, CFL1, CFTR, CGA, CHD1, CHEK1, CHEK2, CHIA, CHIT1, CHKA, CHKB, CHM, CHRM1, CHRM2, CHRM4, CHRM5, CHRNA1, CHRNA10, CHRNA2, CHRNA3, CHRNA4, CHRNA5, CHRNA6, CHRNA7, CHRNA9, CHRNB1, CHRNB2, CHRNB3, CHRNB4, CHRND, CHRNE, CHRNG, CHUK, CIB2, CIB3, CILK1, CINP, CIT, CKB, CKM, CKMT1A, CKMT1B, CKMT2, CKS2, CLC, CLCN2, CLCNKA, CLEC3B, CLK1, CLK2, CLK3, CLK4, CLPB, CLPP, CLPS, CLPX, CMA1, CMAS, CMPK1, CNKSR1, CNKSR3, CNR1, CNR2, COL2A1, COMP, COMTD1, COQ8A, COQ8B, COX5A, COX5B, COX6A2, COX7A1, COX7B, COX7C, COX8A, COXFA4L2, CP, CPA1, CPB1, CPD, CPE, CPO, CPS1, CPT2, CRAT, CRB2, CRH, CROT, CRP, CRPPA, CRYBB1, CRYZ, CS, CSAD, CSF1R, CSF2RA, CSF2RB, CSK, CSNK1A1, CSNK1A1L, CSNK1D, CSNK1E, CSNK1G1, CSNK1G2, CSNK1G3, CSNK2A1, CSNK2A2, CSNK2B, CTDNEP1, CTDP1, CTDSP1, CTDSP2, CTDSPL, CTH, CTLA4, CTNS, CTRB1, CTSF, CTSG, CTSH, CTSK, CTSL, CTSS, CTSV, CUBN, CUTA, CXCL10, CXCR1, CYB5A, CYB5B, CYB5R1, CYC1, CYGB, CYP2C18, CYP2C8, CYP2C9, CYP2D6, CYP3A5, CYP4A11, CYSLTR1, CYSLTR2, CYTH2, CYTH3, DAO, DAPK1, DAPK2, DAPK3, DAPP1, DARS1, DARS2, DBF4, DBH, DBI, DCD, DCK, DCLK1, DCLK2, DCLK3, DCPS, DCTD, DCXR, DDAH1, DDAH2, DDC, DDR1, DDR2, DDX39B, DECR1, DGKA, DGKB, DGKD, DGKE, DGKG, DGKH, DGKI, DGKK, DGKQ, DGKZ, DGUOK, DHCR7, DHFR2, DHODH, DHPS, DHRS11, DHRS4, DHRS4L2, DLAT, DLD, DLG4, DMPK, DNASE1, DNPEP, DNTT, DOK1, DOLPP1, DPEP1, DPH5, DPP4, DPP6, DRD1, DRD2, DRD3, DRD4, DRD5, DSTN, DSTYK, DTYMK, DUSP10, DUSP11, DUSP12, DUSP14, DUSP15, DUSP16, DUSP18, DUSP19, DUSP2, DUSP21, DUSP22, DUSP23, DUSP3, DUSP6, DUSP7, DUSP8, DUT, DYRK1A, DYRK1B, DYRK2, DYRK3, DYRK4, EARS2, ECE1, EDA, EEA1, EEF2, EEF2K, EFNB2, EGFR, EGLN1, EGLN2, EGLN3, EHHADH, EIF2AK1, EIF2AK2, EIF2AK3, EIF2AK4, ELANE, ELOVL4, ELP1, ELSPBP1, EN2, ENO3, ENOPH1, ENPEP, ENPP1, ENPP2, ENPP3, EPHA1, EPHA10, EPHA2, EPHA3, EPHA4, EPHA5, EPHA6, EPHA7, EPHA8, EPHB1, EPHB2, EPHB3, EPHB4, EPHB6, EPHX2, EPM2A, EPN1, EPOR, EPRS1, EPS8L1, EPX, ERBB2, ERBB3, ERBB4, ERN1, ERN2, ERO1B, ESD, ESRRG, ETFDH, ETNK1, ETNK2, EXTL2, F10, F11, F13A1, F2, F2R, F3, F5, F7, F9, FAAH, FABP6, FADS1, FADS2, FAH, FARS2, FARSA, FARSB, FASTK, FBP1, FBP2, FCER1A, FCER1G, FCGR3A, FCGR3B, FCRL2, FCSK, FDX1, FDXR, FECH, FER, FES, FFAR1, FGA, FGB, FGF4, FGFR1, FGFR2, FGFR3, FGFR4, FGG, FGGY, FGR, FLT1, FLT3, FLT3LG, FLT4, FN3K, FN3KRP, FNTA, FNTB, FOLH1, FOLR2, FOLR3, FPGS, FPR1, FRK, FSHR, FST, FTCD, FTH1, FTL, FXYD2, FYN, G6PC1, G6PC2, G6PC3, GAA, GABBR1, GABBR2, GABRA1, GABRA2, GABRA3, GABRA4, GABRA5, GABRA6, GABRB1, GABRB2, GABRB3, GABRD, GABRE, GABRG1, GABRG2, GABRG3, GABRP, GABRQ, GABRR1, GABRR2, GABRR3, GAD1, GAD2, GADL1, GAK, GALE, GALK1, GALK2, GALM, GALNT1, GAPDH, GAPDHS, GART, GATM, GBA1, GCA, GCAT, GCDH, GCGR, GCH1, GCK, GCSH, GDI1, GET3, GFER, GFUS, GGCX, GGPS1, GHRHR, GIT1, GIT2, GK, GK2, GK5, GKAP1, GLA, GLDC, GLIPR2, GLP1R, GLP2R, GLRA1, GLRA2, GLRA3, GLRB, GLRX, GLRX2, GLS, GLS2, GLT6D1, GLTP, GLUD1, GLUD2, GLUL, GLYAT, GLYATL1, GLYATL2, GM2A, GMDS, GMPR, GNAT1, GNB1, GNE, GNG2, GNGT1, GNLY, GNMT, GNPDA1, GNRHR, GOT1, GOT2, GP1BA, GP9, GPD1, GPR18, GPRC5A, GPT2, GPX1, GPX2, GPX3, GPX5, GPX6, GPX7, GPX8, GRIA1, GRIA2, GRIA3, GRID1, GRID2, GRIK2, GRIK3, GRIK4, GRIK5, GRIN1, GRIN2C, GRIN2D, GRIN3A, GRIN3B, GRK1, GRK2, GRK3, GRK4, GRK5, GRK6, GRK7, GRM2, GRM4, GRM7, GRM8, GSK3A, GSK3B, GSR, GSS, GSTA2, GSTA3, GSTA4, GSTA5, GSTK1, GSTM4, GSTO1, GSTO2, GSTT2, GUCA1A, GUCY2C, GUCY2D, GUCY2F, GUK1, GUSB, GYG1, GZMB, H6PD, HACD1, HACD2, HADH, HADHA, HAGH, HAL, HAO1, HAO2, HARS1, HASPIN, HBA1, HBB, HBG1, HCK, HCN2, HCRT, HDC, HEXB, HGS, HIBADH, HIBCH, HIF1AN, HINT1, HIPK1, HIPK2, HIPK3, HIPK4, HK1, HK2, HK3, HLA-A, HLA-B, HLA-DQA2, HLA-DQB1, HLA-DRB1, HLCS, HMGCL, HMGCR, HMGCS1, HMOX2, HNF4G, HNMT, HPD, HPGDS, HPN, HPRT1, HPX, HRH1, HRH2, HRH3, HRH4, HS3ST1, HS3ST3A1, HSD11B2, HSD17B10, HSD17B11, HSD17B6, HSD17B7, HSD17B8, HSPG2, HTR1A, HTR1B, HTR1D, HTR1E, HTR1F, HTR2A, HTR2B, HTR2C, HTR3A, HTR4, HTR6, HTR7, HUNK, IARS1, IARS2, IBTK, IDE, IDH3A, IDH3B, IDH3G, IFNAR2, IFNGR1, IFNGR2, IGF1R, IGFBP7, IGSF10, IKBKB, IKBKE, IKBKG, IL11RA, IL2RB, IL2RG, IL3RA, IL4I1, IL5, IL6R, ILK, ILKAP, IMPA1, INPP1, INPP4B, INPP5A, INPP5B, INPP5D, INPP5E, INPP5F, INPP5J, INPP5K, INPPL1, INS, INSR, INSRR, IP6K1, IP6K2, IP6K3, IRAK1, IRAK1BP1, IRAK2, IRAK3, IRAK4, IRGC, ISG20, ISYNA1, ITGA2B, ITGA4, ITGAL, ITK, ITPA, ITPK1, ITPKA, ITPKB, ITPKC, IYD, JAK1, JAK2, JAK3, JAKMIP1, KALRN, KARS1, KAT2A, KAT5, KCNA1, KCNA4, KCNC4, KCND2, KCND3, KCNE1, KCNH2, KCNH6, KCNH7, KCNJ1, KCNJ11, KCNJ12, KCNJ3, KCNJ5, KCNJ6, KCNJ8, KCNK1, KCNK2, KCNK3, KCNK6, KCNK9, KCNMA1, KCNMB1, KCNMB2, KCNMB3, KCNMB4, KCNN1, KCNN2, KCNN3, KCNN4, KCNQ1, KCNQ2, KCNQ3, KDM5D, KDR, KHK, KIDINS220, KIF1A, KIF3B, KIF5B, KIT, KLK1, KLK6, KRT12, KRT7, KRT8, KRTAP5-2, KRTAP5-3, KSR1, KSR2, KYAT1, KYAT3, KYNU, L3MBTL1, LALBA, LAMTOR3, LAP3, LARS1, LARS2, LAT, LATS1, LATS2, LCK, LCMT1, LCMT2, LCN2, LCN9, LCT, LCTL, LDHAL6A, LDHAL6B, LDHC, LGALS2, LGALS7, LGALS9, LGSN, LHCGR, LHPP, LIAS, LIMK1, LIMK2, LIPA, LIPF, LIPJ, LIPT1, LMAN1, LMTK1, LMTK2, LMTK3, LPA, LPL, LRAT, LRP1, LRRK1, LRRK2, LSM6, LSS, LTA, LTA4H, LTC4S, LTF, LTK, LY96, LYN, LYZ, M6PR, MADD, MAGI2, MAGI3, MAK, MAN1A1, MAN1B1, MAN2A1, MAOB, MAP1A, MAP2K1, MAP2K2, MAP2K3, MAP2K4, MAP2K5, MAP2K6, MAP2K7, MAP3K1, MAP3K10, MAP3K11, MAP3K12, MAP3K13, MAP3K14, MAP3K15, MAP3K19, MAP3K2, MAP3K20, MAP3K3, MAP3K4, MAP3K5, MAP3K6, MAP3K7, MAP3K8, MAP3K9, MAP4K1, MAP4K2, MAP4K3, MAP4K4, MAP4K5, MAPK1, MAPK10, MAPK11, MAPK12, MAPK13, MAPK14, MAPK15, MAPK3, MAPK4, MAPK6, MAPK7, MAPK8, MAPK8IP1, MAPK8IP2, MAPK8IP3, MAPK9, MAPKAP1, MAPKAPK2, MAPKAPK3, MAPKAPK5, MAPKBP1, MARCKS, MARK1, MARK2, MARK3, MARK4, MASP2, MAST1, MAST2, MAST3, MAST4, MASTL, MAT1A, MAT2A, MATK, MB, MBL2, MC2R, MCCC1, MCCC2, MCFD2, ME2, ME3, MED1, MELK, MERTK, MET, METAP1, METAP2, MGAM, MGAT1, MGST1, MGST2, MGST3, MINK1, MINPP1, MKNK1, MKNK2, MLKL, MMAA, MMAB, MMACHC, MME, MMP1, MMP10, MMP11, MMP12, MMP13, MMP16, MMP17, MMP19, MMP20, MMP21, MMP24, MMP25, MMP26, MMP27, MMP28, MMP3, MMP7, MMP8, MMUT, MOCOS, MOK, MOS, MPRIP, MR1, MS4A1, MS4A2, MSRA, MST1R, MTAP, MTFMT, MTHFD2, MTM1, MTMR1, MTMR10, MTMR11, MTMR12, MTMR14, MTMR2, MTMR3, MTMR4, MTMR6, MTMR7, MTMR8, MTMR9, MTNR1A, MTNR1B, MTOR, MTR, MTRR, MTTP, MUC2, MUSK, MVK, MYH14, MYH7, MYL12A, MYL6B, MYLK, MYLK2, MYLK3, MYLK4, MYO1D, MYO3A, MYO3B, NADK, NADSYN1, NAGA, NAGK, NAGLU, NAGPA, NAGS, NAPB, NARS1, NARS2, NCAN, NCOA5, NDST1, NDUFA1, NDUFA10, NDUFA11, NDUFA12, NDUFA2, NDUFA5, NDUFA6, NDUFA7, NDUFA8, NDUFA9, NDUFAB1, NDUFB1, NDUFB10, NDUFB3, NDUFB4, NDUFB5, NDUFB6, NDUFB7, NDUFB9, NDUFC1, NDUFC2, NDUFS1, NDUFS2, NDUFS3, NDUFS4, NDUFS5, NDUFS6, NDUFS8, NDUFV1, NDUFV2, NDUFV3, NEDD8-MDP1, NEK1, NEK10, NEK11, NEK2, NEK3, NEK4, NEK5, NEK6, NEK7, NEK8, NEK9, NEU1, NEU2, NFS1, NGB, NGF, NID1, NIM1K, NISCH, NLK, NME1, NME2, NME3, NME4, NME5, NME6, NME7, NMNAT1, NMNAT3, NMRAL1, NMT1, NMT2, NNMT, NNT, NOXO1, NPC1L1, NPPB, NPR1, NPR2, NPR3, NPSR1, NPY2R, NQO1, NQO2, NR1H2, NR1H3, NR1H4, NR1I2, NR1I3, NR3C2, NRBP1, NRBP2, NRGN, NRIP1, NRK, NSDHL, NSF, NT5C, NT5C2, NT5M, NTRK1, NTRK2, NTRK3, NTSR2, NUAK1, NUAK2, NUCKS1, NUDT9, OAS1, OAT, OAZ2, OAZ3, OBSCN, ODC1, OGDH, OGFOD1, OGFOD2, OPLAH, OPRD1, OPRK1, OPRL1, OPRM1, OTC, OXCT1, OXCT2, OXSR1, OXT, OXTR, P2RY12, P2RY2, P3H1, P3H2, P3H3, P4HA1, P4HA2, P4HB, P4HTM, PACSIN1, PACSIN2, PACSIN3, PADI1, PADI2, PADI3, PADI4, PADI6, PAEP, PAH, PAICS, PAK1, PAK2, PAK3, PAK4, PAK5, PAK6, PAM, PANK1, PANK2, PANK3, PANK4, PANX1, PAPOLA, PAPSS1, PARK7, PARP15, PARS2, PASK, PBK, PCBD1, PCCB, PCK1, PCMT1, PCSK1, PCSK2, PCTP, PCYT1A, PCYT1B, PDC, PDE10A, PDE11A, PDE1B, PDE3A, PDE3B, PDE4B, PDE4C, PDE6G, PDE6H, PDE7A, PDE7B, PDE8A, PDE8B, PDE9A, PDF, PDGFRA, PDGFRB, PDHA1, PDHA2, PDHB, PDIK1L, PDK1, PDK2, PDK3, PDK4, PDLIM5, PDP1, PDP2, PDPK1, PDPR, PDXDC1, PDXK, PDXP, PEAK1, PECR, PFAS, PFKFB1, PFKFB2, PFKFB3, PFKFB4, PFKL, PFKM, PFKP, PFN1, PFN2, PGA3, PGAM2, PGD, PGGT1B, PGK1, PGK2, PGLYRP3, PHGDH, PHKA1, PHKA2, PHKB, PHKG1, PHKG2, PHOSPHO1, PHOSPHO2, PHPT1, PHYH, PI4K2A, PI4K2B, PI4KA, PI4KB, PICK1, PIGA, PIK3AP1, PIK3C2A, PIK3C2B, PIK3C2G, PIK3C3, PIK3CA, PIK3CB, PIK3CD, PIK3CG, PIK3R1, PIK3R2, PIK3R3, PIK3R4, PIK3R5, PIKFYVE, PIM1, PIM2, PIM3, PINK1, PIP, PIP4K2A, PIP4K2B, PIP4K2C, PIP5K1A, PIP5K1B, PIP5K1C, PIP5KL1, PIPOX, PISD, PITPNA, PKDCC, PKIA, PKIB, PKIG, PKLR, PKM, PKMYT1, PKN1, PKN2, PKN3, PLA2G1B, PLA2G2D, PLA2G2E, PLA2G7, PLAU, PLAUR, PLCL1, PLEKHA1, PLEKHA4, PLIN3, PLK1, PLK2, PLK3, PLK4, PLOD1, PLOD2, PLOD3, PLPBP, PLPP1, PLPP2, PLPP3, PLPPR2, PMP2, PMVK, PNCK, PNKP, PNLIP, PNLIPRP2, PNMT, PNP, PNPO, POMC, PON1, POR, PPA1, PPARD, PPAT, PPBP, PPCDC, PPEF1, PPEF2, PPFIA1, PPFIA2, PPFIA3, PPFIA4, PPIA, PPIB, PPIC, PPIF, PPIG, PPIH, PPM1A, PPM1B, PPM1D, PPM1E, PPM1F, PPM1G, PPM1L, PPM1M, PPME1, PPP1CA, PPP1CB, PPP1CC, PPP1R10, PPP1R11, PPP1R12A, PPP1R12B, PPP1R12C, PPP1R13B, PPP1R14A, PPP1R14C, PPP1R14D, PPP1R15B, PPP1R16B, PPP1R1A, PPP1R1B, PPP1R1C, PPP1R2, PPP1R21, PPP1R26, PPP1R37, PPP1R3A, PPP1R3B, PPP1R3C, PPP1R3D, PPP1R3E, PPP1R3F, PPP1R3G, PPP1R42, PPP1R7, PPP1R8, PPP1R9A, PPP1R9B, PPP2CA, PPP2CB, PPP2R1A, PPP2R1B, PPP2R2A, PPP2R2B, PPP2R2C, PPP2R2D, PPP2R3A, PPP2R3B, PPP2R5A, PPP2R5B, PPP2R5C, PPP2R5E, PPP3CA, PPP3CB, PPP3CC, PPP3R1, PPP4C, PPP4R1, PPP5C, PPP6C, PPT1, PPTC7, PRAG1, PRDX2, PRDX5, PRDX6, PREP, PRG2, PRKAA1, PRKAA2, PRKAB1, PRKAB2, PRKACA, PRKACB, PRKACG, PRKAG1, PRKAG2, PRKAG3, PRKAR1A, PRKAR1B, PRKAR2A, PRKAR2B, PRKCA, PRKCB, PRKCD, PRKCE, PRKCG, PRKCH, PRKCI, PRKCQ, PRKCZ, PRKD1, PRKD2, PRKD3, PRKDC, PRKG1, PRKG2, PRKRA, PRKX, PRLR, PRNP, PROC, PRODH, PROS1, PROZ, PRP4K, PRPS1L1, PRSS1, PRSS2, PRSS3, PRSS8, PRX, PSAP, PSAT1, PSKH1, PSKH2, PSPH, PSTPIP1, PSTPIP2, PTDSS1, PTDSS2, PTEN, PTGDR, PTGER1, PTGER2, PTGER3, PTGER4, PTGFR, PTGIR, PTGIS, PTGR1, PTGR2, PTGS1, PTH, PTH1R, PTK2, PTK2B, PTK6, PTK7, PTP4A1, PTP4A2, PTP4A3, PTPA, PTPDC1, PTPMT1, PTPN1, PTPN11, PTPN12, PTPN13, PTPN14, PTPN18, PTPN2, PTPN20, PTPN21, PTPN22, PTPN23, PTPN3, PTPN4, PTPN5, PTPN6, PTPN7, PTPN9, PTPRA, PTPRB, PTPRC, PTPRD, PTPRE, PTPRF, PTPRG, PTPRH, PTPRJ, PTPRK, PTPRM, PTPRN, PTPRN2, PTPRO, PTPRR, PTPRS, PTPRZ1, PTS, PUDP, PURA, PVALB, PVR, PXK, PYCR1, PYCR2, PYCR3, PYGL, PYGM, QDPR, QPCT, QPRT, RAB5A, RAB7A, RAB8B, RAB9A, RABGGTA, RABGGTB, RAF1, RALA, RAMP1, RAMP2, RAMP3, RARG, RARRES1, RBKS, RBP1, RBP3, RCVRN, RDH12, RDH13, RDH14, RDH5, RDH8, RDX, REG1A, REN, RENBP, RET, RETSAT, RFK, RIDA, RIOK1, RIOK2, RIOK3, RIPK1, RIPK2, RIPK3, RIPK4, RLBP1, RNASE2, RNASE3, RNASE4, RNASEL, RNGTT, ROCK1, ROCK2, ROR1, ROR2, RORA, ROS1, RPIA, RPS6KA1, RPS6KA2, RPS6KA3, RPS6KA4, RPS6KA5, RPS6KA6, RPS6KB1, RPS6KB2, RPS6KC1, RPS6KL1, RSKR, RSL24D1, RTCA, RXRA, RXRB, RXRG, RYK, RYR1, S100A1, S100A11, S100A12, S100A13, S100A2, S100A4, S100A7, S100B, S100G, S100P, SAA1, SACM1L, SAR1B, SAXO4, SBF1, SBF2, SBK1, SBK2, SCARB1, SCGB1A1, SCLY, SCMH1, SCN10A, SCN11A, SCN1A, SCN1B, SCN2A, SCN2B, SCN3A, SCN4A, SCN4B, SCN5A, SCN9A, SCNN1A, SCNN1B, SCNN1D, SCNN1G, SCPEP1, SCTR, SCYL1, SCYL2, SCYL3, SDF2, SDHA, SDS, SDSL, SEC14L2, SEC14L3, SEC14L4, SELE, SELP, SEPSECS, SERPINA1, SERPINA5, SERPINB2, SERPINB3, SERPINB6, SERPINC1, SERPIND1, SFTPA1, SFTPD, SGK1, SGK2, SGK3, SGPL1, SGPP1, SH3KBP1, SHARPIN, SHMT1, SHMT2, SHPK, SI, SIGLEC1, SIGLEC7, SIGMAR1, SIK1, SIK2, SIK3, SIRPA, SIRPD, SIRT3, SKP1, SKP2, SLC12A1, SLC12A2, SLC12A3, SLC12A4, SLC12A5, SLC12A6, SLC12A7, SLC13A1, SLC13A2, SLC13A3, SLC16A1, SLC16A2, SLC16A3, SLC16A4, SLC16A5, SLC16A6, SLC16A7, SLC16A8, SLC18A1, SLC18A2, SLC19A2, SLC19A3, SLC1A1, SLC1A2, SLC1A3, SLC1A4, SLC1A5, SLC1A6, SLC1A7, SLC22A11, SLC22A4, SLC22A5, SLC22A6, SLC22A8, SLC23A1, SLC25A10, SLC25A12, SLC25A13, SLC25A15, SLC25A18, SLC25A2, SLC25A20, SLC25A22, SLC25A29, SLC25A4, SLC25A5, SLC25A6, SLC29A1, SLC2A2, SLC32A1, SLC36A1, SLC38A3, SLC3A1, SLC5A6, SLC6A1, SLC6A14, SLC6A2, SLC6A3, SLC6A4, SLC6A5, SLC6A7, SLC6A8, SLC6A9, SLC7A1, SLC7A11, SLC7A2, SLC7A3, SLC7A4, SLC7A8, SLC7A9, SLC8A1, SLC9A1, SLCO2B1, SLK, SMG1, SMOX, SMPD1, SMPD4, SMS, SNAP23, SNAP25, SNRK, SNRPA, SNU13, SNX3, SOAT1, SOAT2, SOD1, SORCS3, SORD, SPEG, SPHK1, SPHK2, SPHKAP, SPINK6, SPIRE2, SPR, SPRYD3, SPTBN1, SPTLC1, SPTLC2, SPTLC3, SQLE, SRC, SRMS, SRPK1, SRPK2, SRPK3, SRR, SSB, SSH2, SSH3, SST, SSTR1, SSTR2, SSTR5, ST14, STK10, STK11, STK11IP, STK16, STK17A, STK17B, STK24, STK25, STK26, STK3, STK31, STK32A, STK32B, STK32C, STK33, STK35, STK36, STK38, STK38L, STK39, STK4, STK40, STKLD1, STMN4, STRADA, STRADB, STYK1, STYXL1, SUCLA2, SUCLG1, SUCLG2, SUCNR1, SULT1A1, SULT1B1, SULT2A1, SUOX, SV2A, SYK, SYN1, SYNC, SYT2, SYTL4, TAAR1, TAB1, TAB2, TACR1, TAF1, TAF1L, TAOK1, TAOK2, TAOK3, TAP1, TARS1, TARS2, TAS1R2, TAT, TBCK, TBK1, TBXA2R, TBXAS1, TCN1, TEC, TEK, TESK1, TESK2, TEX14, TF, TFF2, TFPI, TGFBR1, TGFBR2, TGM2, TH, THAP12, THNSL1, THRA, TIE1, TK1, TK2, TLK1, TLK2, TLL2, TLR2, TLR7, TLR8, TMLHE, TMPRSS15, TNFSF11, TNFSF13B, TNIK, TNK1, TNK2, TNNC1, TNNC2, TNNI3, TNNI3K, TNS2, TOP1MT, TP53RK, TPD52L3, TPH1, TPI1, TPK1, TPMT, TPSAB1, TPSB2, TPTE, TPTE2, TRAF3IP3, TRAPPC1, TRAPPC2, TRAPPC3, TRAPPC4, TRAPPC5, TRAPPC6A, TRAPPC6B, TRDMT1, TREM1, TRIB1, TRIB2, TRIB3, TRIM24, TRIM28, TRIM33, TRIO, TRPA1, TRPM6, TRPM7, TRPM8, TRPV1, TRPV3, TRRAP, TSKS, TSPO, TSSK1B, TSSK2, TSSK3, TSSK4, TSSK6, TST, TTBK1, TTBK2, TTK, TTN, TUB, TUBA1B, TUBA3C, TUBA4A, TUBA8, TUBB, TUBB1, TUBB2B, TUBB3, TUFM, TWF1, TWF2, TXK, TXNDC12, TXNRD1, TYK2, TYR, TYRO3, TYROBP, UAP1, UBA1, UBC, UCK1, UCK2, UCKL1, UGCG, UGDH, UGP2, UGT1A9, UGT3A1, UHMK1, ULK1, ULK2, ULK3, ULK4, UPP1, UQCR10, UQCRB, UQCRC1, UQCRQ, UROD, VAMP1, VAMP2, VARS1, VDAC1, VDAC2, VDAC3, VKORC1, VKORC1L1, VRK1, VRK2, VRK3, VTN, VWF, WARS1, WARS2, WDSUB1, WEE1, WHR1, WNK1, WNK2, WNK3, WNK4, XYLB, YARS1, YARS2, YES1, ZAP70, ZC3HC1, ZFY, ZMYND8
